Paper: PMC6899223
Source: Rummagene, which extracts columns of genes from supplementary tables. Genes are given as human symbols even where the study used another organism, and not in the table's order.

Column: schunter_et_al_suppl_table1_coz100.xlsx-Sheet1-Description
Caption: for the transporter protein GAT1 responsible for removing extracellular GABA from synapses (Fig. 1, **Supplementary Table 1**)  Click here for additional data file
Genes (7): GAD1, SLC12A5, CACNA1A, SLC6A1, CLCN3, SLC32A1, GAD2
